Paper: PMC9396248 (part 1 of 5)
Gene lists read by software from the paper's tables and supplementary files (Rummagene). Names were converted to human gene symbols, whatever the organism studied; row order is not kept.

Column: LSA-2022-01442_TableS3.xlsx-cluster_DGE-gene
Genes (895): ABCC1 ABI1 ABLIM1 ACOT7 ACP1 ACP5 ACSL5 ACTB ACTG1 ACTR2 ADD3 ADGRE5 ADGRG1 AHI1 AICDA AIFM1 AKAP5 AKAP9 ANKH ANXA1 ANXA2 ANXA5 AOAH AP2S1 AP5Z1 APPL2 ARF4 ARF6 ARHGDIA ARHGDIB ARHGEF2 ARID5A ARID5B ARL4C ARL6IP1 ARMCX3 ARPC1B ARPC2 ARPC3 ARPC4 ARPC5 ARPC5L ASB2 ASCC1 ASF1B ASPH ASPM ATAD2 ATAD5 ATP1B1 ATP2A3 ATP2B4 ATP5MC3 AURKB B2M BATF BATF3 BBS7 BCAP29 BCL2A1 BHLHE40 BIN1 BIRC3 BIRC5 BLK BMF BRK1 BST2 BTF3 BTG1 BTG2 BUB1 BUB3 C11orf58 C12orf57 CA2 CAB39L CALM1 CALM3 CALR CAMK4 CAP1 CAPG CAPZA1 CAPZB CARHSP1 CBL CBX5 CCDC34 CCDC50 CCL3L1 CCL4 CCL5 CCNB1 CCNB2 CCND2 CCR7 CCR9 CCRL2 CCT5 CD1D CD2 CD200R1 CD226 CD244 CD247 CD28 CD37 CD38 CD3D CD3E CD3G CD44 CD48 CD5 CD52 CD53 CD6 CD63 CD74 CD79B CD81 CD83 CD86 CD8A CD8B CD96 CD99 CDC20 CDC42EP3 CDCA3 CDCA8 CDH17 CDK2AP2 CDKN2C CDKN3 CDT1 CEBPB CEBPZOS CENPA CENPE CENPF CENPH CENPM CENPN CENPS CENPU CENPW CEP350 CEP55 CERS5 CFL1 CFLAR CHD3 CHMP5 CHST7 CIP2A CIRBP CKAP2 CKAP5 CKS1B CKS2 CLCN3 CLINT1 CLPTM1L CLSPN CLTA CNN2 CNOT11 CNP COMMD4 CORO1A CORO1B CORO1C COTL1 COX17 COX5B COX7A2 COX7B COXFA4L3 CREM CRTAM CRYL1 CSGALNACT2 CST7 CTLA4 CTSA CTSC CTSD CTSW CXCR4 CYCS CYRIA CYRIB CYTH4 DAPK2 DAPL1 DBI DCXR DDC DDIT3 DDIT4 DDT DDX39A DDX3X DDX5 DHRS3 DLG5 DLGAP5 DNAJB1 DNAJC9 DNMT1 DOCK10 DUSP1 DUSP14 DUSP2 DUSP4 DUSP5 DUSP6 DUT DYNLL1 DYRK2 E2F8 EEF1B2 EEF1D EEF2 EEIG1 EFHD2 EGLN3 EIF1 EIF2B3 EIF3H EIF3I EIF3L EIF4A1 EIF5B ELF1 ELL2 ELMO1 EMB EML4 EMP3 ENO1 ENTPD1 EPAS1 EPSTI1 ERH ERMP1 ESCO2 ESYT2 EVI2B EVL EZH2 FABP3 FADD FAM110A FAM3C FASLG FBXL17 FCER1A FCER1G FCRL6 FGD3 FGD4 FGL2 FGR FLNA FMNL1 FOS FOSL2 FRMD4B FSCN1 FTL FUNDC1 FURIN FUT8 FYB1 FYN GADD45A GADD45B GAPDH GAPT GATA3 GCSAM GLIPR2 GMNN GMPR GNA13 GNA15 GNG2 GNLY GNPDA1 GON7 GP1BB GPR141 GPR171 GPR174 GPR18 GPR183 GPR34 GPR82 GPX1 GPX4 GRAMD2B GRAP2 GSN GSTA4 GSTO1 GZMB GZMK GZMM H1-3 H1-4 H2AC11 H2AC20 H2AC4 H2AZ1 H2AZ2 H3-3A HACD4 HADHA HBEGF HCLS1 HCST HELLS HELZ HERC6 HIF1A HIKESHI HINT1 HIPK3 HLA-DRA HMGA1 HMGB2 HMGN2 HMGN3 HMMR HNRNPLL HNRNPM HPF1 HPSE HSBP1 HSD11B1L HSD17B13 HSP90AA1 HSPA5 HSPA8 HSPB1 HSPE1 HTR7 HVCN1 ICA1 ICAM1 ICAM2 ID2 ID3 IER5 IFI30 IFI6 IFIT1 IFITM3 IFNG IFNGR1 IGFBP2 IKZF2 IKZF3 IL10 IL12RB2 IL21R IL26 IL2RB IL4R IL6R IL7R IL9R IQGAP2 IRF1 ISG15 ISG20 ITGAE ITGAM ITGB1 ITGB2 ITGB7 ITM2B ITM2C IVNS1ABP JAML JARID2 JCHAIN JOSD1 KAT6B KDM6B KDSR KIAA0040 KIF11 KIF15 KIF20A KIF20B KIF22 KIF2C KIF4A KIFC1 KIT KLF11 KLF2 KLRB1 KLRK1 KNSTRN KPNA1 KPNA2 LACTB LAG3 LAMP2 LAPTM5 LASP1 LAT LAT2 LAX1 LBR LCK LCP1 LEF1 LFNG LGALS1 LITAF LMNB1 LNPEP LPAR3 LPAR6 LPCAT2 LRCH1 LSM2 LSM6 LSP1 LTB LTBP1 LTC4S LXN LY96 LYAR LYST LZTFL1 MAD2L1 MAF MAGI3 MANEA MAP2K2 MAP4K5 MAPRE2 MATK MBD2 MCL1 MCM2 MCM3 MCM4 MCM5 MCM6 MCM7 MCTP1 MDH1 MED13L MEF2A MEF2C MELK MFAP5 MICAL1 MICOS10 MID1IP1 MIF MIS18BP1 MISP3 MOV10 MRPL12 MRPL39 MS4A1 MSN MT-ATP6 MT-CO1 MT-CO2 MT-CO3 MT-CYB MT-ND1 MT-ND3 MT-ND4 MT-ND5 MT1A MTFR2 MTHFD1 MX2 MXD3 MYBL2 MYL6 MYO1F MYO5A NANS NAP1L1 NAPSA NCALD NCAPD2 NCAPD3 NCAPG NCAPH NCK1 NCK2 NDC80 NDEL1 NDFIP1 NDFIP2 NDRG1 NDUFA1 NDUFA6 NDUFA8 NDUFB7 NDUFS7 NDUFS8 NDUFV2 NEIL1 NEK2 NFIL3 NFKB1 NFKBIA NFKBIZ NICOL1 NKG7 NME1 NPM1 NR4A1 NR4A2 NR4A3 NSD3 NSMAF NUCKS1 NUF2 ORC1 OSBPL3 OSTF1 OTUD5 OXCT1 PABPC1 PARM1 PARP12 PBK PCCA PCED1B PCLAF PCNA PDCD1 PDCD4 PDLIM7 PFKP PFN1 PGM2L1 PIGU PIK3AP1 PIK3R1 PIM1 PIM2 PIMREG PIN1 PIP5K1C PITPNM2 PKM PLAAT3 PLAC8 PLEK PLEKHF1 PLEKHF2 PLEKHO1 PLIN2 PLPP1 PLVAP PNISR PNRC1 POC1A POMP PON2 POP7 PPP1CC PPP1R15A PPP1R18 PRDM1 PRDX2 PRDX3 PRDX4 PRF1 PRKACB PRKCB PRMT1 PRR5 PRR5L PSENEN PSIP1 PSMB1 PSMB2 PSMB4 PSMB8 PSTPIP1 PTGER2 PTGER4 PTK2B PTMA PTP4A3 PTPN1 PTPN12 PTPN18 PTPN22 PTPN6 PTPRCAP PTPRE PVRIG RAB22A RAB27A RAB33A RACGAP1 RACK1 RAD21 RALY RAN RANBP1 RAP1A RAP1B RAP2B RAPGEFL1 RASA1 RASA3 RASGEF1A RASGRF1 RBM38 RBM46 RCAN3 RCHY1 RCN2 RDX REL RESF1 RFC4 RFESD RGCC RGS1 RGS10 RGS16 RGS18 RGS19 RGS2 RHEX RHOBTB1 RHOC RHOG RHOH RIN3 RNASEH2B RORA RPA3 RPIA RPL10 RPL10A RPL11 RPL17-C18orf32 RPL22 RPL23 RPL26 RPL27 RPL3 RPL34 RPL35 RPL36AL RPL37 RPL39 RPL5 RPL6 RPL7 RPL7A RPL9 RPLP0 RPS10-NUDT3 RPS12 RPS13 RPS14 RPS15 RPS16 RPS17 RPS18 RPS20 RPS21 RPS23 RPS26 RPS27 RPS3A RPS4X RPS5 RPS6 RPS9 RPSA RSAD2 S100A1 S100A10 S100A11 S100A13 S100A4 S100A6 S1PR1 SAMSN1 SARAF SASH3 SAT1 SCARB2 SCG5 SCIN SDC1 SDCCAG8 SDF2L1 SELENOP SELENOS SELL SEMA4D SEPTIN11 SEPTIN7 SERP1 SERPINB1 SERPINB6 SERPINB9 SERPINF1 SERPINI1 SERTAD1 SGK1 SGO1 SGO2 SH2D1A SH2D2A SH3BGRL3 SH3BP2 SH3KBP1 SHCBP1 SIAH2 SINHCAF SIPA1L1 SIT1 SIVA1 SKA2 SKAP2 SKIL SLA SLA2 SLAMF7 SLC25A3 SLC25A6 SMARCA2 SMARCB1 SMC1A SMC2 SMC3 SMC4 SMC6 SMCHD1 SMIM19 SMPD1 SMPDL3A SNAPC1 SNRPC SNRPD1 SNRPE SNRPF SNU13 SNX10 SNX9 SOD1 SORT1 SOX4 SPC24 SPNS3 SPOCK2 SPTSSA SRGN SRI SRPK1 SRSF5 SSH1 SSR4 ST3GAL1 ST6GALNAC4 STAP1 STARD4 STMN1 STX11 SUPT4H1 SYK TAB2 TAF1D TAGAP TAMALIN TASP1 TBC1D10C TBC1D8 TBX21 TCEA1 TCF19 TCF7 TDP1 TDRP TESC TESK2 TFRC TGFBR2 THOC7 TIMM8B TIMP1 TK1 TKT TLE1 TLE5 TLN1 TMEM106B TMEM123 TMEM71 TMIGD2 TMPO TMSB10 TNFAIP3 TNFAIP8 TNFRSF13B TNFRSF1A TNFRSF1B TNFRSF9 TNFSF10 TNIP3 TOP2A TOX TP53I11 TPI1 TPM3 TPM4 TPT1 TPX2 TRAF1 TRAF4 TRAF5 TRAT1 TRNT1 TSPAN12 TSPAN3 TSPAN5 TSPO TTF2 TTYH3 TUBA1B TUBA4A TUBB TUBB2B TUBB4B TXK TXNIP TYMS TYROBP UBAC2 UBASH3B UBB UBC UBE2A UBE2C UBE2L6 UBE2S UBE2T UBL3 UCHL3 UCP2 UHRF1 UROD USP1 VAMP8 VASP VIM VMP1 VPS25 VPS37B WDR1 WDR77 WSB1 XBP1 XCL1 YBX3 YPEL3 YWHAQ ZAP70 ZBTB38 ZC3H12A ZDHHC21 ZFP36 ZFP36L1 ZFP36L2 ZNF367 ZNF683 ZNF70 ZNHIT6 ZNRF1

Column: LSA-2022-01442_TableS9.xlsx-annot_DGE-gene
Genes (1864): A4GALT ABI1 ABLIM1 ACADM ACAT2 ACIN1 ACOT13 ACOT7 ACP1 ACP5 ACSS1 ACTB ACTG1 ACTR2 ADGRE5 ADH5 AFMID AFTPH AGA AGFG1 AGO2 AHCY AHI1 AHSA1 AICDA AIMP1 AIP AK6 AKR1A1 AKR1B1 ALKBH7 ALOX15 AMZ2 ANAPC13 ANAPC15 ANAPC16 ANGPTL1 ANGPTL4 ANKRD13A ANKRD39 ANXA11 AP1M1 AP2S1 APBB1IP APMAP APPL1 AQP3 ARF5 ARF6 ARFGAP3 ARGLU1 ARHGAP11A ARHGAP15 ARHGAP17 ARHGAP25 ARHGAP30 ARHGAP9 ARHGDIA ARHGDIB ARID3A ARID4B ARID5A ARID5B ARL5A ARL6IP1 ARL6IP5 ARL6IP6 ARMC1 ARPC1B ARPC2 ARPC3 ARPC4 ARPC5 ARPC5L ARRDC2 ASCC1 ASF1A ASF1B ASPM ATAD2 ATAD5 ATF3 ATF6B ATF7IP ATOX1 ATP2B1 ATP5F1A ATP5F1C ATP5F1D ATP5F1E ATP5IF1 ATP5MC1 ATP5MC2 ATP5MC3 ATP5ME ATP5MK ATP5PB ATP5PF ATP5PO ATP6AP1 ATP6AP2 ATP6V0C ATP6V1D ATP6V1G1 ATRX ATXN10 ATXN7L3B AURKB AVPI1 B2M BACH2 BAD BAG2 BAZ1A BBS7 BCAS2 BCAS4 BCL11A BCL2A1 BCL2L1 BCL6 BCL7A BCLAF1 BET1 BHLHA15 BHLHE40 BID BIN1 BIRC3 BIRC5 BLK BLNK BLOC1S1 BMF BPGM BPTF BRCA2 BRD2 BRD3 BRD4 BRD9 BRI3BP BRIX1 BRK1 BRWD1 BST2 BTF3 BTG1 BTG2 BTK BUB1 BUB3 BUD31 BYSL BZW1 C11orf58 C12orf57 C1orf174 C3orf38 C6orf62 C9orf78 CACYBP CALM1 CALM3 CALR CALU CAMK2D CAMLG CAMTA2 CANX CAP1 CAPRIN1 CAPZA1 CAPZA2 CAPZB CARD11 CARHSP1 CARNMT1 CASP3 CASP7 CAT CBFB CBL CBLB CBX1 CBX5 CCDC167 CCDC174 CCDC181 CCDC25 CCDC34 CCDC50 CCDC59 CCNB1 CCNB1IP1 CCNB2 CCND2 CCND3 CCNDBP1 CCNG2 CCNI CCNL1 CCP110 CCPG1 CCR10 CCR2 CCR7 CCT2 CCT3 CCT4 CCT5 CCT7 CCT8 CD19 CD22 CD247 CD2BP2 CD302 CD37 CD38 CD3E CD3G CD40 CD44 CD53 CD63 CD69 CD72 CD74 CD79A CD79B CD81 CD83 CD86 CD99 CDA CDC123 CDC20 CDC27 CDC37 CDC40 CDC42SE1 CDC42SE2 CDC45 CDC5L CDC6 CDCA3 CDCA5 CDCA7 CDCA7L CDCA8 CDIP1 CDK2 CDK4 CDK6 CDK9 CDKN2C CDKN3 CDT1 CEBPB CEBPZ CELF1 CENPA CENPC CENPE CENPF CENPH CENPM CENPN CENPQ CENPS CENPT CENPU CENPW CEP170 CEP192 CEP295 CEP44 CEP55 CEP78 CETN3 CFD CFDP1 CFL1 CFLAR CGAS CGGBP1 CHCHD1 CHCHD3 CHCHD5 CHCHD7 CHD1 CHD2 CHD3 CHD9 CHID1 CHORDC1 CHRAC1 CHST2 CHTOP CHURC1 CIAO2A CINP CIP2A CIRBP CKAP2 CKAP2L CKAP5 CKS1B CKS2 CLEC17A CLGN CLNS1A CLPTM1L CLSPN CLTA CNBP CNN2 CNOT6L CNOT7 CNP CNPY2 CNPY3 CNR2 COA3 COMMD1 COMMD2 COMMD3 COMMD4 COMMD5 COPS2 COQ10B CORO1A COTL1 COX17 COX4I1 COX5A COX5B COX6A1 COX6C COX7A2 COX7A2L COX7B COX7C COX8A COXFA4L3 CPEB4 CPNE1 CPPED1 CPSF2 CPSF6 CREB1 CREB3 CREB3L2 CRELD2 CREM CRIPT CRLF3 CSE1L CSK CSNK1A1 CST3 CSTB CTCF CTNNBL1 CTSA CTSC CTSH CTSS CTSZ CUEDC2 CUTA CUX1 CWC15 CXCR4 CXXC1 CYB561A3 CYBB CYBC1 CYC1 CYCS CYFIP2 CYLD CYP51A1 CYRIB CYTH1 CYTIP DAD1 DAP3 DAPP1 DARS1 DAZAP1 DAZAP2 DBI DBNL DCAF8 DCK DCP2 DCTN2 DCUN1D1 DCUN1D5 DDIT3 DDIT4 DDOST DDT DDX17 DDX21 DDX23 DDX24 DDX39A DDX39B DDX3X DDX46 DDX5 DDX50 DDX6 DENND2D DEPDC1B DERL1 DERL3 DFFB DGKZ DHRS3 DHX15 DHX9 DIABLO DIAPH3 DIPK1A DKC1 DLGAP5 DNAJA1 DNAJB1 DNAJB9 DNAJC1 DNAJC10 DNAJC2 DNAJC3 DNAJC8 DNAJC9 DNASE2 DNMT1 DNMT3A DOCK2 DOK3 DPY30 DRAM2 DTNBP1 DTX2 DTYMK DUSP1 DUSP2 DUSP4 DUSP5 DUSP6 DUT DYNLL1 DYRK1A DYRK3 E2F2 E2F8 EAF2 EAPP EBF1 ECHS1 ECT2 EDEM1 EDEM2 EEF1AKMT1 EEF1B2 EEF1D EEF2 EGFL8 EGR1 EHD3 EIF1 EIF1B EIF2AK3 EIF2S1 EIF2S2 EIF3A EIF3D EIF3E EIF3F EIF3H EIF3I EIF3K EIF3L EIF4A1 EIF4A2 EIF4A3 EIF4B EIF4EBP1 EIF4G2 EIF4H ELAVL1 ELF1 ELK3 ELK4 ELL2 ELL3 ELMO1 ELOC ELOF1 EMC8 EMD EML4 EMP3 ENO1 ENSA ENTPD1 EPB41 EPS15 EPSTI1 ERGIC2 ERH ERLEC1 ERP29 ERP44 ESCO1 ESCO2 ESD ESF1 ETF1 ETFA ETFB ETS1 ETS2 EVL EWSR1 EXO1 EXOSC1 EXOSC8 EZH2 EZR FAABTP FAAP24 FABP3 FABP5 FABP6 FADD FADS3 FAM32A FAM3C FAM76A FAM76B FANCI FBL FBXO39 FBXO5 FCER2 FCF1 FCGRT FCHSD2 FCMR FCRL1 FCRL3 FCRLA FDFT1 FERMT3 FES FH FHIP2A FIBP FICD FKBP11 FKBP3 FKBP4 FKBP8 FNBP4 FNDC3A FOS FOSL2 FOXO1 FSAF1 FTL FUNDC2 FUS FUT8 FXR1 G2E3 G3BP1 G3BP2 GABARAP GABARAPL2 GADD45A GADD45B GAPDH GAPVD1 GCK GCN1 GCSAM GDI2 GID8 GINM1 GINS2 GIT2 GLA GLIPR1 GLRX3 GM2A GMFG GMNN GMPS GNAI2 GNB2 GNG2 GOLGA4 GOLGB1 GOLM1 GON7 GP2 GPD1 GPN3 GPR174 GPR18 GPR183 GPR82 GPSM3 GPX1 GPX4 GRAMD2B GRAP GRB2 GRHPR GSE1 GSPT1 GSR GTF2A1 GTF2F2 GTF2IRD1 GYG1 GYPC H1-3 H1-4 H2AC11 H2AC20 H2AC4 H2AZ1 H2AZ2 H3-3A H3-3B HADHA HADHB HAUS1 HCK HCLS1 HDAC1 HDAC2 HDIP1 HDLBP HELLS HERC6 HERPUD1 HES1 HES6 HEXB HHEX HIGD2A HIKESHI HINT1 HLA-DOB HLA-DRA HLTF HM13 HMCES HMGA1 HMGB2 HMGCS1 HMGN2 HMGN3 HMMR HNRNPA1 HNRNPC HNRNPD HNRNPDL HNRNPH1 HNRNPH2 HNRNPH3 HNRNPK HNRNPM HNRNPR HNRNPU HP1BP3 HPF1 HSBP1 HSD11B1L HSP90AA1 HSP90AB1 HSPA13 HSPA4 HSPA4L HSPA5 HSPA8 HSPA9 HSPB1 HSPD1 HSPE1 HSPH1 HTATIP2 HUS1 HVCN1 HYCC1 HYLS1 HYOU1 HYPK ICAM1 ICAM2 ID1 ID2 ID3 IDH2 IDO1 IER5 IFI30 IFI44L IFI6 IFIH1 IFITM3 IFNGR2 IFRD1 IGSF8 IK IKZF2 IKZF3 IKZF5 IL10 IL10RA IL10RB IL4I1 IL6R ILF2 ILF3 ILKAP IMP4 IMPDH1 INPP5D INSIG1 IPO5 IQGAP1 IRAG2 IRF1 IRF2BP2 IRF3 IRF4 IRF5 IRF7 IRF8 ISG15 ISG20 ITGA4 ITGB1 ITGB7 ITM2A ITM2B ITM2C ITSN2 IVNS1ABP IWS1 JAK1 JARID2 JCHAIN JMJD1C JOSD1 KARS1 KAT8 KATNA1 KCTD20 KDELR1 KDELR2 KDM1B KDM6B KDSR KHDRBS1 KIAA0040 KIF11 KIF15 KIF18A KIF20A KIF20B KIF22 KIF2A KIF2C KIF4A KIFC1 KLF10 KLF13 KLF2 KLHL15 KLHL24 KLK5 KMT2E KNSTRN KPNA2 KPNB1 KRCC1 KRR1 KRTCAP2 KXD1 LACTB LAMP3 LAMTOR2 LAMTOR5 LAP3 LAPTM4A LAPTM5 LAT2 LBH LBR LCK LCP1 LENG1 LENG8 LEPROTL1 LFNG LGALS3BP LHPP LIG1 LIMD2 LIN7C LMAN1 LMAN2 LMNA LMNB1 LMTK2 LNPEP LONP2 LRP10 LRPAP1 LSM14A LSM2 LSM3 LSM6 LSM7 LSM8 LSP1 LTB LY86 LY9 LYAR LYN MACROH2A1 MAD2L1 MAEA MAGT1 MAK16 MALT1 MAN2A1 MANF MAP1LC3A MAP2K1 MAP2K3 MAP4K1 MAP4K4 MAPK1 MAPK4 MAPRE2 MAST4 MAZ MBD2 MBD4 MBIP MBNL1 MBNL3 MCM10 MCM2 MCM3 MCM4 MCM5 MCM6 MCM7 MCPH1 MDFIC MDH1 MDH2 MEA1 MEAF6 MED11 MED13L MED21 MED25 MED4 MED7 MEF2B MEF2C MELK MESD METAP2 METTL21A METTL9 MFAP1 MFF MGAT1 MGAT4A MGMT MGST1 MICAL1 MICOS10 MICU1 MID1IP1 MIEN1 MIF MILR1 MIS18A MIS18BP1 MISP3 MLEC MLLT10 MNAT1 MND1 MNDA MOB1A MOB4 MORF4L1 MOV10 MPHOSPH6 MPHOSPH8 MPHOSPH9 MRPL10 MRPL11 MRPL12 MRPL17 MRPL18 MRPL20 MRPL24 MRPL27 MRPL39 MRPL40 MRPL43 MRPL49 MRPL55 MRPL57 MRPS12 MRPS14 MRPS18C MRPS23 MRPS24 MRPS25 MRPS31 MS4A1 MSH6 MSMO1 MSN MT-ATP6 MT-CO1 MT-CO2 MT-CO3 MT-CYB MT-ND1 MT-ND2 MT-ND3 MT-ND4 MT-ND5 MTA2 MTARC2 MTCH1 MTF2 MTFR2 MTHFD1 MTMR12 MTPN MTSS1 MUTYH MX2 MXD3 MYBL1 MYBL2 MYCBP2 MYDGF MYG1 MYL6 MYO5A MZB1 NAA16 NAA20 NAAA NACC1 NANS NAP1L1 NAPSA NASP NBN NCAPD2 NCAPD3 NCAPG NCAPG2 NCAPH NCAPH2 NCF1 NCF4 NCKAP1L NCOA7 NDC80 NDFIP1 NDUFA1 NDUFA10 NDUFA6 NDUFA8 NDUFAF4 NDUFB10 NDUFB11 NDUFB2 NDUFB4 NDUFB6 NDUFB7 NDUFB8 NDUFC1 NDUFC2 NDUFS3 NDUFS4 NDUFS5 NDUFS6 NDUFS8 NDUFV2 NEDD8 NEIL1 NEK1 NEK2 NEK7 NFKB1 NFKB2 NFKBIA NFKBID NFKBIE NFKBIZ NFYB NIFK NIN NIPBL NMRK2 NOL7 NOL8 NOLC1 NONO NOP10 NOP53 NOP56 NOP58 NOPCHAP1 NPM1 NPM3 NR3C1 NR4A1 NR4A2 NR4A3 NREP NT5C NT5C2 NT5DC2 NTAN1 NUAK2 NUB1 NUCB1 NUCKS1 NUCLEOLIN NUDC NUDCD2 NUDT21 NUF2 NUFIP2 NUP43 NUP50 NUPR1 NXT1 NXT2 OARD1 OAS2 OAZ1 ODF2 OGA OGFOD3 OPTN ORC1 ORC6 OSGEP OSTF1 OTUB1 OVGP1 P2RY10 P4HB PABPC1 PABPN1 PACSIN2 PAFAH1B1 PAFAH1B3 PAIP2 PAK2 PARK7 PARP1 PARP14 PARP2 PATL1 PAX5 PBK PCBP2 PCED1B PCF11 PCLAF PCM1 PCMT1 PCNA PDAP1 PDCD10 PDCD5 PDE4B PDGFD PDHB PDIA3 PDIA4 PDIA5 PDIA6 PDK3 PEA15 PFDN1 PFDN2 PFDN4 PFKFB3 PFKP PFN1 PGRMC1 PHACTR1 PHACTR3 PHAX PHB2 PHF5A PHF6 PHGDH PHIP PIAS2 PIGK PIK3AP1 PIK3CG PIK3IP1 PIK3R1 PIM1 PIM2 PIM3 PIN1 PIP4K2A PKIA PKM PLAAT3 PLAC8 PLD4 PLEK PLEKHA1 PLEKHA2 PLEKHF2 PLIN2 PLOD3 PLP2 PMAIP1 PML PNISR PNN PNP PNRC1 PNRC2 POC1A POLD1 POLD2 POLD3 POLE3 POLE4 POLG POLH POLM POLR1D POLR1G POLR1H POLR2D POLR2E POLR2G POLR2K POMP POP7 POU2AF1 POU2F2 PPIB PPID PPIG PPIH PPIL1 PPM1G PPOX PPP1CC PPP1R12A PPP1R15A PPP1R18 PPP2CA PPP2R5A PPP3CA PPP4C PPP4R2 PPP4R3B PRDM1 PRDX2 PRDX3 PRDX4 PRDX6 PRELID1 PRIM2 PRKAR1A PRKCB PRKCD PRKD3 PRMT1 PRPF19 PRPF3 PRPF31 PRPF40A PRPS1 PRR11 PRRC2C PRRT1B PRXL2A PSIP1 PSMA3 PSMA4 PSMA6 PSMA7 PSMB1 PSMB10 PSMB2 PSMB4 PSMB6 PSMB7 PSMB8 PSMC3 PSMC3IP PSMC6 PSMD13 PSMD14 PSMD2 PSMD6 PSME1 PSMG3 PTBP1 PTBP3 PTGER4 PTGES3 PTMA PTP4A1 PTP4A2 PTPMT1 PTPN1 PTPN18 PTPN6 PTPRC PTPRCAP PUF60 PXK PYCARD PYCR1 RAB1A RAB24 RAB2A RAB35 RAB4A RABAC1 RABEP1 RABGAP1 RABGEF1 RAC2 RACGAP1 RACK1 RAD17 RAD21 RAD23A RAD51 RAD51AP1 RALBP1 RALGPS2 RALY RAN RANBP1 RANBP6 RAP1A RAP1B RAP1GDS1 RAPGEF5 RASA3 RASAL2 RASAL3 RASGRP1 RASGRP2 RASGRP3 RASSF2 RASSF4 RBBP4 RBBP5 RBBP7 RBM14 RBM17 RBM38 RBM39 RBM42 RBM8A RBMX RBX1 RCC2 RCN2 RCSD1 REEP5 REL RETREG1 REV1 REX1BD REXO2 RFC1 RFC2 RFC3 RFC4 RFC5 RFTN1 RFXANK RGS1 RGS13 RGS16 RGS18 RGS19 RGS2 RHOA RHOG RHOH RIF1 RILPL2 RIN3 RMI2 RNASEH2A RNASEH2B RNASEH2C RNF181 RNF19A RNF4 RNF7 RNF8 RNPEP RNPS1 ROCK1 RPA2 RPA3 RPIA RPL10 RPL10A RPL11 RPL17-C18orf32 RPL22 RPL23 RPL26 RPL26L1 RPL27 RPL3 RPL34 RPL35 RPL36AL RPL37 RPL39 RPL5 RPL6 RPL7 RPL7A RPL7L1 RPL9 RPLP0 RPLP2 RPN1 RPN2 RPP21 RPRD1A RPRD1B RPS10-NUDT3 RPS11 RPS12 RPS13 RPS14 RPS15 RPS16 RPS17 RPS18 RPS19BP1 RPS20 RPS21 RPS23 RPS26 RPS27 RPS3A RPS4X RPS5 RPS6 RPS9 RPSA RRBP1 RRM2B RSBN1L RSL1D1 RSRC2 RTF1 RTF2 RTN4 RTRAF RUNX3 RUVBL2 S100A10 S1PR2 SAE1 SAFB SAFB2 SAMD9 SAMSN1 SAP18 SAR1B SARAF SARNP SASH3 SASS6 SAT1 SBNO1 SC5D SCAF11 SCAND1 SCG5 SCIMP SDC1 SDCBP SDF2L1 SDF4 SDHAF2 SDHB SDHC SDHD SEC11C SEC13 SEC24A SEC61A1 SEC61B SEC61G SEC62 SELENOH SELENOS SELL SEMA4D SEPTIN1 SEPTIN11 SEPTIN6 SEPTIN7 SERBP1 SERINC3 SERP1 SERPINE2 SERPINI1 SERTAD1 SESN3 SETD2 SF3A3 SF3B1 SF3B2 SF3B5 SF3B6 SFPQ SFR1 SFT2D1 SGK1 SGO1 SGO2 SH3BGRL SH3BGRL3 SH3BP5 SH3KBP1 SHCBP1 SHISA5 SIAH1 SIGIRR SIL1 SINHCAF SIT1 SIVA1 SKA2 SKAP2 SKIL SKP1 SLA SLAMF7 SLBP SLC17A9 SLC1A4 SLC1A5 SLC25A3 SLC25A36 SLC25A5 SLC25A6 SLC2A6 SLC35B1 SLC38A2 SLC41A2 SLC44A1 SLC44A2 SLC46A3 SLC4A7 SLC50A1 SLC66A3 SLIRP SLTM SMAP1 SMAP2 SMARCA2 SMARCA4 SMARCA5 SMARCB1 SMARCE1 SMC1A SMC2 SMC3 SMC4 SMC6 SMCHD1 SMIM14 SMNDC1 SNAPC1 SNAPIN SND1 SNF8 SNRNP200 SNRNP40 SNRPA1 SNRPC SNRPD1 SNRPD3 SNRPE SNRPF SNRPN SNU13 SNW1 SNX10 SNX2 SNX29 SNX3 SNX6 SOD1 SON SORL1 SP110 SPC24 SPCS1 SPCS3 SPI1 SPRING1 SPTBN1 SPTSSA SQLE SQSTM1 SREK1 SRGN SRI SRP19 SRP54 SRPK1 SRPRA SRPRB SRRM1 SRRM2 SRRT SRSF10 SRSF11 SRSF2 SRSF4 SRSF5 SRSF6 SRSF7 SRSF9 SS18 SSB SSR1 SSR2 SSR3 SSR4 SSRP1 SSX2IP ST6GAL1 ST6GALNAC4 STAG2 STAT1 STIP1 STK17B STK26 STK4 STMN1 STOML2 STRAP STRBP STT3A STT3B STX11 STX7 STXBP3 SUCLG1 SUDS3 SUGT1 SUMO1 SUMO2 SUPT16H SUPT4H1 SURF4 SUSD3 SUSD6 SUZ12 SWAP70 SYK SYNCRIP SYNGR2 SYVN1 TAF13 TAF15 TAF1D TAF2 TAF7 TAF9 TAGAP TALDO1 TAOK3 TAP1 TAPBP TBCA TBCC TBL1XR1 TCEA1 TCF19 TCF3 TCF4 TCF7 TCP1 TENT5C TERF1 TERF2IP TEX30 TFAM TFDP1 TFDP2 TFEB TGFB1 TGIF1 TGIF2-RAB5IF THEMIS2 THOC1 THOC5 THOC7 THRAP3 THUMPD1 THY1 THYN1 TIMM8B TIMM9 TIPARP TK1 TKFC TLE5 TLN1 TM9SF2 TMA7 TMBIM6 TMC6 TMCO1 TMED10 TMED5 TMED7 TMED9 TMEM11 TMEM123 TMEM131 TMEM131L TMEM134 TMEM154 TMEM160 TMEM163 TMEM165 TMEM242 TMEM255B TMEM258 TMEM38B TMEM59 TMEM60 TMEM9 TMPO TMSB10 TNFAIP3 TNFAIP8 TNFRSF13B TNFRSF13C TNFRSF17 TNFRSF1B TNFRSF21 TNFSF10 TOB1 TOB2 TOMM34 TOP2A TOPBP1 TOPORS TP53 TP53I11 TPI1 TPM3 TPM4 TPR TPRKB TPST1 TPST2 TPT1 TPX2 TRA2A TRA2B TRAF3IP3 TRAF4 TRAF5 TRAM1 TRAM2 TRAPPC4 TRIB1 TRIB2 TRIM22 TRIM38 TRMT112 TRPV2 TSC22D3 TSLIG1 TSN TSPAN13 TSPAN3 TSPO TSR1 TTC39C TUBA1B TUBA4A TUBB TUBB2B TUBB4B TUBG1 TUT4 TVP23C TWF2 TXNDC11 TXNDC17 TXNDC5 TXNIP TYMS TYROBP U2AF2 U2SURP UAP1 UBAC2 UBALD2 UBB UBC UBE2B UBE2C UBE2D2 UBE2D3 UBE2G1 UBE2K UBE2L6 UBE2S UBE2T UBE2V1 UBE2V2 UBE3A UBE4A UBL3 UBLCP1 UBXN1 UCHL5 UCK1 UCP2 UFD1 UFM1 UGCG UHRF1 UIMC1 UNC119 UNC50 UNG UPF3B UQCC2 UQCC4 UQCR10 UQCRC1 UQCRC2 UQCRQ USF1 USO1 USP1 USP6NL USP7 USP8 UTP3 UTRN VAMP8 VASP VEZF1 VIM VMP1 VPREB1 VPS13C VPS36 VPS37B VPS4B VRK1 VTA1 WAPL WAS WASF2 WASHC3 WDR1 WDR41 WDR76 WDR77 WDR82 WFDC2 WSB1 WTAP XBP1 XPA XPO1 XTBD1 YAF2 YEATS4 YIPF5 YKT6 YPEL2 YPEL3 YTHDC1 YTHDF2 YWHAB YWHAH YWHAQ YWHAZ YY1 ZBTB18 ZBTB38 ZBTB44 ZC3H12A ZC3H12D ZC3H13 ZC3H14 ZC3H15 ZDHHC20 ZDHHC9 ZFAND2A ZFAND5 ZFP36 ZFP36L1 ZFP36L2 ZMAT5 ZNF146 ZNF207 ZNF277 ZNF318 ZNF367 ZNF395 ZNF580 ZNF70 ZNF75D ZNF800 ZNRF1 ZP3 ZWILCH

Column: LSA-2022-01442_TableS6.xlsx-cluster_DGE-gene
Genes (781): AAGAB ABHD12 ACCSL ACOD1 ACP2 ACP5 ACSL4 ACTB ACTG1 ACTR2 ACVRL1 ADAM9 ADAMDEC1 ADGRE5 ADGRG1 ADGRG3 ADORA3 AGFG2 AGTRAP AIF1 AKR1B1 AKR7A2 ALDH2 ALDOC ALOX5AP ALS2 AMBN AMFR ANG ANKRD27 ANKRD28 ANKRD37 ANPEP ANXA1 ANXA11 ANXA4 ANXA5 AP1S3 APBB1IP APLF APLP2 APOE APP ARHGAP1 ARHGAP18 ARHGAP25 ARHGAP9 ARHGDIB ARID5A ARID5B ARL4A ARL4C ARL4D ARPC1B ARPC2 ARPC4 ARPC5 ARRB1 ARRB2 ASAH1 ASB2 ASPH ATF3 ATF4 ATP1B1 ATP5MC1 ATP5PF ATP6AP2 ATP6V0B ATP6V0C ATP6V1A ATP6V1B2 AXL B2M BATF BATF3 BCAR3 BCAT1 BCL2A1 BIRC3 BLVRA BLVRB BNIP3L BRI3 BST2 BTG1 BTK C11orf58 C1QA C1QB C1QC C1R C3 C5AR1 CALHM6 CALM1 CALU CAMKK1 CAP1 CAPG CAPN1 CAPZB CARMIL1 CASP1 CASP10 CCDC50 CCL11 CCL2 CCL3L1 CCL4 CCN3 CCND3 CD14 CD163 CD164L2 CD1D CD1E CD207 CD300C CD302 CD37 CD38 CD4 CD40 CD44 CD47 CD53 CD63 CD68 CD69 CD74 CD81 CD82 CD86 CD9 CD99 CDH17 CDK14 CEBPB CFD CFL1 CFLAR CHPT1 CIART CIRBP CISH CITED2 CKB CKS2 CLIC2 CLINT1 CLTA CLTB CLU CNBP CNDP2 CNN2 COBLL1 COLGALT1 CORO1A COTL1 COX17 COX6C COX7A2 COX7B COX7C COX8A COXFA4L3 CRADD CREG1 CREM CSF1R CSF2RB CSF3R CSK CSRNP1 CST3 CSTB CTNNB1 CTSA CTSB CTSC CTSD CTSH CTSL CTSS CTSZ CTTNBP2 CXCL10 CXCL14 CXCL2 CXCL8 CYB561A3 CYB5A CYBB CYBRD1 CYP51A1 CYRIB DAB2 DAD1 DAPK2 DAPP1 DBI DDAH2 DDIT4 DDIT4L DDOST DDX3X DDX5 DGKZ DHRS3 DHRS7 DNAJA1 DNAJB9 DNASE1L1 DNASE1L3 DNASE2 DPP7 DRAM1 DRAM2 DUSP1 DUSP2 DYNC1I2 DYNLL1 DYNLT3 EEF2 EEPD1 EFHD2 EGFL7 EGR1 EHD1 EHD3 EIF1 EIF4A2 EIF4EBP1 ELOVL7 EMP3 ENPP2 ENPP3 ENPP4 EPB41L2 EPB41L3 EPHB6 EPSTI1 ERG ERI3 ETS2 EVL EXTL3 EZR F2RL1 FABP5 FAM110A FAM111B FBLN1 FBXO39 FCER1A FCER1G FCGR1A FCGRT FCN1 FCRL3 FERMT2 FGL2 FHL3 FKBP11 FLI1 FLT3 FOLR1 FOXO3 FTL FUCA1 FUOM FUT8 FYB1 GABARAPL2 GADD45B GALNT1 GAPDH GATA1 GATA2 GBA1 GCA GCSAML GDI2 GFRA2 GGH GLA GLMP GLUL GM2A GMFG GMPS GNAI2 GNG10 GNG11 GNPDA1 GNS GOLGA7 GOLIM4 GPNMB GPR137B GPR18 GPR183 GPR31 GPR34 GPR65 GPR82 GPR84 GPSM3 GPX4 GRAP2 GRB10 GRN GSDMD GSE1 GSN GUSB H3-3A H3-3B HAVCR2 HBEGF HCK HDC HEBP1 HERPUD1 HES1 HEXB HIF1A HINT1 HLA-DOB HLA-DRA HMGCS1 HMGN3 HMOX1 HNMT HNRNPK HPCAL4 HPGD HPGDS HPSE HRH4 HSBP1 HSD11B1L HSD17B10 HSD3B7 HSPA5 HSPE1 HTRA4 ICAM1 ICAM2 ID2 IDO1 IER3 IFI30 IFI6 IFIT1 IFIT2 IFIT5 IFITM3 IFNGR2 IGSF8 IL10 IL10RB IL13 IL13RA1 IL18 IL22RA2 IL27 IL2RA IL4 IL4I1 IQGAP2 IRF1 IRF7 IRF8 ISG15 ITGA4 ITGA5 ITGAL ITGB7 ITM2B ITM2C JAML JDP2 KCNE3 KIF3A KIT KLF2 KLRB1 KMO LAMP1 LAMP2 LAMTOR5 LAP3 LAPTM4A LAPTM4B LAPTM5 LAT LAT2 LAX1 LBH LCP1 LDLR LGALS3BP LGALS8 LGALSL LGMN LIF LIPA LITAF LMNA LMO4 LONRF3 LPAR6 LPCAT2 LRPAP1 LSP1 LTA4H LTC4S LY75 LY86 LY96 LYZ MAGT1 MANF MAP3K8 MARCKS MAT2B MBOAT7 MCTP1 MCUB MEIS2 MERTK MFSD1 MGAT1 MGAT4A MICAL1 MIF MILR1 MITF MLPH MMP12 MMP14 MPP1 MRAS MRPS6 MRTFA MS4A2 MSMB MSMO1 MSR1 MX2 MYL6 MYO1F MYO5A NAAA NAGK NAPSA NCF1 NCK1 NDEL1 NDFIP1 NEDD9 NEK6 NENF NFAM1 NFKBIA NFKBID NFKBIZ NIBAN2 NKG7 NME2 NPC2 NPFF NPL NPR3 NPY NR4A1 NRP1 NT5DC1 NT5DC2 NUDT21 NUPR1 NYAP2 OAS2 OAZ1 OGFOD1 OPTN ORAI3 OSM OTULINL P2RX1 P2RY13 P2RY14 PAG1 PAK1 PALM2AKAP2 PARP14 PARP16 PCMT1 PCOLCE2 PDCD1LG2 PDGFC PDIA6 PDXK PEA15 PEPD PFN1 PIK3AP1 PIK3R6 PIKFYVE PIP4K2A PITHD1 PKIB PKIG PLA2G2D PLA2G7 PLAC8 PLAUR PLBD1 PLD3 PLD4 PLEKHA1 PLEKHO1 PLIN2 PLK2 PLK3 PMEPA1 POLD3 POU2F2 PPIB PPM1J PPP1CC PPP1R14A PPP1R15A PPP1R18 PPP1R3B PPT1 PRCP PRDM1 PRDX2 PRKCA PRNP PRXL2A PSAP PTGS1 PTGS2 PTMA PTPN7 PTPRC PTPRE PVRIG PYCARD PYGB RAB18 RAB1A RAB27B RAB42 RABGAP1 RAC1 RAC2 RAC3 RAMP1 RAMP2 RAP1B RARRES1 RASA2 RASSF1 RASSF2 RBBP6 RBBP7 RCAN1 RDX RELL1 RENBP RETN RFESD RGL1 RGS1 RGS13 RGS18 RGS2 RHOC RHOH RHOQ RIGI RILPL2 RIN3 RMND1 RND1 RNF128 RPL10 RPL11 RPL34 RPL37 RPL39 RPL7 RPL7A RPL9 RPS15 RPS18 RPS20 RPS27 RPS3A RRAGC RSAD2 S100A10 S100A11 SAMSN1 SASH1 SAT1 SC5D SCARB2 SCIN SDC2 SDC4 SDHD SEC61B SEL1L SELENOH SELENOM SELENOP SELL SEPTIN10 SERPINB1 SERPINB6 SERPINB9 SERPINF1 SERPING1 SFT2D1 SGK1 SGPL1 SH3BGRL SHTN1 SIPA1L1 SLAMF7 SLAMF9 SLC11A1 SLC18A2 SLC2A6 SLC35F6 SLC40A1 SLC43A2 SLC44A1 SLC45A3 SLC46A3 SLC48A1 SLC49A3 SLC5A3 SLC66A1 SLC7A7 SLC7A8 SLC8A1 SMC4 SMIM3 SMNDC1 SMOC1 SMOX SMPDL3A SNAPC1 SNU13 SNX10 SNX2 SNX22 SNX24 SNX3 SNX6 SOD2 SPI1 SPINT2 SPOCK2 SPON2 SPP1 SPPL2A SPSB1 SQLE SQSTM1 SRBD1 SRC SRGN SRSF5 SRSF7 SSR2 ST3GAL1 STAP1 STING1 STK17B STK26 STOM STX11 STXBP1 STXBP5 STXBP6 SULT1A3 SUSD3 SYNE2 SYNGR2 TBC1D8 TBXAS1 TCEA2 TCF7L2 TCN2 TECR TESC TFEC TFPI2 TGIF2-RAB5IF TICAM1 TIE1 TIFAB TIMD4 TIMP2 TKT TLR2 TM4SF5 TMA7 TMBIM1 TMED4 TMED8 TMED9 TMEM154 TMEM163 TMEM176B TMEM245 TMEM50B TMEM59 TMEM86A TMSB10 TNF TNFAIP2 TNFAIP3 TNFRSF1B TNFRSF21 TNFSF10 TNFSF13B TNFSF9 TNIP1 TNIP3 TNNI2 TNS3 TP53INP1 TPM3 TPM4 TPST1 TRA2B TSC22D3 TSPAN10 TSPAN12 TSPAN2 TSPAN4 TSPO TUBB TXNIP TYROBP UBASH3A UBC UBL3 UNC5CL UNC93B1 VAMP5 VAMP8 VASP VAT1 VEGFA VIM VWA5A WARS1 WDR35 WDR77 XBP1 XIRP2 XK YBX3 ZBED2 ZC3H12A ZDHHC14 ZEB2 ZFAND5 ZFP36L2 ZNF655
